Paper: PMC9555242
Source: Rummagene, which extracts columns of genes from supplementary tables. Genes are given as human symbols even where the study used another organism, and not in the table's order.

Column: Table_2.xlsx-Sheet1-id
Caption: Click here for additional data file
Genes (52): SPARCL1, DNASE1L3, PIAS3, TK1, CFHR4, SERPINC1, AFM, UBE2C, CYP2C9, PLG, CDC20, PTTG1, ADH1C, LECT2, TMPRSS6, BIRC5, HPX, VRK2, SQSTM1, AQP9, SFN, SPP2, RTP3, RBBP4, CENPM, TAF6, CDT1, SMC4, ATP1A1, HIF1A, DCK, SULT2A1, ACSM2A, PFKFB3, SLC22A7, SLC10A1, AURKB, CPS1, PCK1, C8A, SLC39A6, TRNP1, ADH1A, ACSM2B, CFHR2, SLC22A1, HGFAC, CDO1, ITGAV, CDKN2A, ADH1B, ADH4

Column: fimmu-13-990790.nxml--id
Caption: 3A–O . The COX analysis showed those genes were associated with HCC patients ( **Table 2**)  UniCOX and KM analysis of CRGSLIPT1DLATGLSATP7APDHBCDKN2ANFE2L2PDHA1MTF1GCSHNLRP3DLDDLSTATP7BSLC31A1DBTFDX1LIAS
Genes (18): DLST, GLS, PDHB, DLD, NFE2L2, CDKN2A, PDHA1, FDX1, LIPT1, ATP7A, LIAS, NLRP3, DLAT, MTF1, GCSH, SLC31A1, DBT, ATP7B
